Gene lists read by software from the paper's tables and supplementary files (Rummagene). Names were converted to human gene symbols, whatever the organism studied; row order is not kept.

Genes (10): TLR1 TLR10 TLR2 TLR3 TLR4 TLR5 TLR6 TLR7 TLR8 TLR9
Column: 12881_2017_379_MOESM5_ESM.xlsx-TabS2-Additional_file_5_Description_of_AmpliSeq_primer_systems; 12881_2017_379_MOESM2_ESM.xlsx-Blad1-Additional_file_2_Coding_and_promoter_regions_targeted_for_resequence_and_data_extraction_from_1000Genomes_and_ExAC_databases

Genes (9): TLR1 TLR10 TLR2 TLR3 TLR4 TLR6 TLR7 TLR8 TLR9
Column: 12881_2017_379_MOESM3_ESM.xlsx-TabS1-Additional_file_3_Description_of_Sanger_primer_systems_with_primer_sequences_product_sizes_and_optimal_annealing_temperatures

Paper: PMC5322632
